Paper: PMC13693122
Gene lists read by software from the paper's tables and supplementary files (Rummagene). Names were converted to human gene symbols, whatever the organism studied; row order is not kept.

Column: 13046_2026_3792_MOESM1_ESM.xlsx-Table_S3-Table_S3_Sequences_of_constructs
Genes (8): TLR4 SAA1 TLR2 ETV6 MAX YY1 RXRA GATAD2A

Column: 13046_2026_3792_MOESM1_ESM.xlsx-Table_S5-Unnamed_1
Genes (1405): RRP1 CCAR2 C1QBP TRIM25 RAB10 PRPF8 TOMM7 KPLCE CDK11A RPL14 AATF RALY XRCC6 TNFAIP2 HNRNPM RPL4 DHX9 TOMM40 COX4I1 NSUN5 TJP3 RBMX RALYL CLSTN2 RPL8 LEMD2 BYSL RPL29 RAB7A ELP3 LAPTM4B RPN1 SEPTIN8 SMARCC1 CORO2A RPL38 PTPRG PHLDB3 GTF3C2 SPIN4 TRIOBP CKAP4 NUDT21 IFITM2 SF3B2 SNRPD2 TSLIG3A S100A14 PKM EP400 VAMP7 TMOD3 UTP15 CLASRP POLR2C TRMT10C LBR ENO3 DHX38 EIF3E PLOD2 APMAP PPP1R10 LAPTM4A RNF2 KDM2A CCT8 NTPCR PPP1R12A WDR36 ETV6 SLC25A5 MYOF NRGN GATAD2A RPS27 SYMPK GTF2H2 KHDRBS1 RANBP6 TRIP6 BAIAP2 IRX6 HNRNPH3 SPATS2L CDK12 RFC5 CDKN2A NDFIP2 SRSF6 SLTM TMPO TRAM1 PRNP SAFB2 UPF1 TMEM59 LIMS1 EIF3B DDOST CCM2L YWHAG MOGS PDCD11 MT-CO3 ACTR2 EPRS1 MAP4K4 EIF3A DDB2 SDHAF1 LRP10 SHKBP1 ILF3 ARF3 YY1AP1 RBM22 ATP1B1 NOL10 HSP90B1 NOLC1 GTF3C3 DENND2A LRRC59 LSG1 HSPB1 RBBP4 DOCK5 CSNK1E NOP2 TAX1BP1 HNRNPA1 RANBP2 RPL37A CCAR1 KRT10 TRIR TUBA1A SAMM50 FSBP ATP5F1C COX7A2 PRPF31 SRPK3 EGFR TMEM41B UQCRC2 GNL3 SF3B1 SEC22B H2AC25 CSRP1 DDX21 LAMTOR1 PNO1 ATP5PO DDX54 H2BC18 KNOP1 ZFP64 GRIK5 CTTN WDR43 NONO TUFM SEC61G SAFB TOMM22 MACF1 DDX39B ZFR TSR1 ABCA2 SPCS1 MACROH2A1 VARS1 TRIM24 ZNF185 MRGBP H1-3 PRDX1 NDUFS7 PBXIP1 HNRNPUL2 RPS14 SLC25A23 LRP1 IRF2BP2 KRT7 CROCC SNW1 TBL1X LMO7 NUP107 ATP5PB RBM26 PLPP2 STRIP2 ZNF326 NDUFA7 EMC3 DBN1 FAU ZNF345 RPL10A NLRC3 PWP1 TOMM20 ZNF207 RAN EXOSC1 EPAS1 DNM1 SEPTIN9 CYC1 UGGT2 RPL7A VPS35 CAND1 SRSF10 MCCC1 SSR1 LUC7L COX5B SEC16A TRIP12 ARB2A TFRC UIMC1 PLCXD2 NUCLEOLIN LDHA NUP93 UGDH SMC6 SEC61A1 GABARAPL2 NUP210 PSMD2 CDH1 HADHA NDUFB8 MYH14 DDX46 HLA-A RBM33 ATP5MF MTCH2 EIF3H FRG1 HNRNPA3 VANGL1 NOL11 H2AC20 PGAM4 STAG2 PRP4K ERG28 SLX9 TPM3 BBS9 EIF3I SRSF3 HDAC1 TOP1 CSNK1A1 PXDN RALGAPA2 HMGA2 SRSF1 PCBP2 RPL18A ABLIM1 MAVS ALDH18A1 CNOT10 ABCD3 RPS26 BRI3BP ASPH TRMT1L HNRNPA0 FBL SPCS3 EEF1D MTREX NOC2L ALPP EPCAM RPL15 HSD17B4 CLU G3BP1 BCLAF1 PNISR MGST2 ACTR1A KRT16 DYNLL2 ZC3H13 MVP UTP18 MMEL1 PHRF1 SCAF4 PHB1 STT3A CAPRIN1 SMARCA2 AOAH SUN2 PDLIM7 HMGN1 HNRNPK CCNT1 PPIB RBM15 LASP1 SERBP1 RREB1 SEC61B SLC2A1 RUVBL2 OSTC FAM76B MCCC2 TRIM23 HSP90AA1 AKAP17A NUP133 EIF4A1 NT5E EIF2S1 KRT2 RPL10 PDS5A SKP1 HNRNPAB NKAP PHGDH SON PPIL1 HEATR1 DDX18 RPL6 MLF2 TOMM70 NIN B3GNT3 BCAM PSMD8 RPL35 TES SF3B3 SLC25A4 RPS28 SQSTM1 KMT2C YWHAB SNX12 NOX3 PHC2 TCOF1 PTBP1 DYNC1H1 GCN1 ZNF638 S100A11 TRIM33 ZNF516 ARID1A SEC31A DHCR24 ACTR3B CSNK2A1 FDFT1 CCT6A YBX1 SMARCA5 ADAM10 CAMK2G CTNNB1 SFXN1 KRT17 BRD4 TACSTD2 SKIC2 SYF2 RPL31 NHP2 TCF20 ATP5F1A STT3B EEF1G SVIL RPL18 ADAR EPPK1 SNRPF FEM1A POLE3 TUBA4A SLC3A2 EIF2S3 MPRIP OCIAD1 ANXA2 TAF15 TMED2 DHX8 HSPA8 RTRAF VAPB TRA2B PPP1R18 GNL2 SRRM1 PICALM RPL32 KRT9 BRIX1 CHD4 CXXC1 ATP2A2 ADGB PATZ1 ARPC3 CPSF7 DDX17 CHCHD3 AGK GPRC5A NUP205 ATP1A1 PSIP1 RPS25 ARPC4 AFG3L2 WDR82 SRSF7 DDX3X AP1B1 ITPR3 SNRNP70 ZC3H3 DNM2 SHROOM3 NDUFB11 GHITM RRP7A PPHLN1 RPL21 RPS10 SNIP1 CDH3 SPINT2 KIF5B NOL12 PLS1 NOMO2 MRPL11 ZNF177 RPL23 NPM1 UTP4 AP1M2 UCHL1 RPL26 GNG12 NOTCH3 SALL2 USP39 TMEM205 SPTAN1 NSMCE2 RPS29 ZNF787 FAT3 AAK1 TSLIG3B LAD1 GLYR1 RPL7L1 EIF3D CSNK2A2 U2SURP PPIL4 PRKAR1A UACA CDK11B MICOS13 RPS5 SIN3A RXRB ATP5PD CHD3 SNRNP27 TUBB1 EIF4B AAAS ITM2B RNF40 NOC4L BHLHA15 H2AZ2 BAIAP2L1 RP9 TCERG1 ALB RSRC1 CSTF3 TIMM23 TBL1XR1 COL15A1 DCAF1 EEF1A1 CCDC137 CHERP RPL24 NOL9 MIF SNRPC SMNDC1 RPS7 NNT RNF123 ZNF217 PHB2 ACTN1 AIFM1 NOSIP HNRNPU CDC42 MSH2 MMGT1 EMC7 MYL6 YWHAE TAGAP KRT14 DDX6 SHROOM2 RAI1 EIF3CL TSSK4 L1CAM TMEM185B SDCCAG8 LDHB TPR TARBP1 THOC2 EPHA2 AP2B1 ZNF593 TOP2B DCAF13 KRT19 LRPPRC SCAF11 MISP IMP3 MIDEAS ZC3H11B IGF2R TOMM5 VASP P4HB RPN2 KDM1A RBM4 USP7 FLOT1 MFAP1 ACTL6A CMAS RDH11 CDCP1 RDX SNRPE SIKE1 NDUFA8 MRPL16 VDAC3 ADAM9 SLC25A11 RNF149 NDUFA5 ACIN1 SLC25A3 HCFC1 HK1 LSR CANX LLPH RPLP2 RPS13 TBC1D10B HK2 LAMB3 RXRA RPL28 ABCC6 DKC1 VDAC1 GPATCH8 STEEP1 CPSF3 PKP2 ADH7 RAB5C AHSA1 CBX3 H1-10 KRT8 HNRNPD RPS9 ZNF143 UQCRQ PLAT RPL7 DHCR7 PLD1 PTPRF PPIA APEX1 WDR3 MTDH RPL35A CCDC50 NDUFA6 FLOT2 GOLGA7 LMNB1 CBLL1 HNRNPH2 PABPC4 SLC25A10 RPA1 MAGT1 RPSA POM121C RELCH TERF2IP RPF2 RPL19 SRP9 NDUFS1 COX6A1 FAM162A KLF4 PERP H1-5 C4BPA RAC1 PSPC1 TOP2A TECR S100A10 HSPA1B APLP2 ALYREF HACD3 TMEM33 FBXO28 FLNC KRT1 XAB2 ARL6IP4 CLTC SMARCB1 CACTIN NOP16 SNRPB CNOT1 ORC3 TOE1 DDX1 ZC3H18 EIF3G CALM3 SMARCA1 RAB11A RPL27A UQCR10 FMR1 RPS6 MYH9 EIF5 DEK VDAC2 NOL6 ZNF524 NSRP1 NUP188 PARP1 TSLIG2 STOML2 RPS19 TSPAN1 RPS11 SERPINH1 YWHAQ ERLIN1 GNB1 COPA HRNR RPL11 ZNF444 KIAA0825 APOA1 RBM15B WARS2 CAVIN1 MAGOH SF1 VWA8 HNRNPF NDUFV2 ITM2C SEC24B TARDBP NOC3L RAE1 RTCB CTNND1 PARPBP TOR1AIP1 IQGAP1 EIF5AL1 GSTP1 ERH KIF4A PRDX2 S100A6 SRSF8 ANLN TNS3 G6PD PRPF38A HP1BP3 PDS5B POLR1F DLST RAP1B VAPA NUMA1 MAP7 MATR3 AP1G1 RPL27 CLTB SPTBN2 CORO1B CALR GOLGB1 NUP85 SNRPA PLS3 CRIP2 SPCS2 CUL3 SRRT COX6C CFL1 MSH6 MYO1C CCT2 CENPV IGF2BP3 DIMT1 LLGL2 LANCL2 MAZ URB1 AURKB PSMC4 SNRPA1 VIRMA BOP1 GTF3C1 ILKAP BUB1 NCOA5 AKAP8 DHX15 PI4K2B SRSF4 TOP1MT COPB1 UTP6 RBM47 CAPNS1 DDB1 NT5C2 SUPT6H RBM28 MCM6 TUBA1C MAX RRBP1 CREBRF DIDO1 RPL12 SCAF1 MYO18B PQBP1 PRKCI C11orf98 TTC14 CFAP20 NDUFV1 RLIG1 KRT6A NME1 EPS8 NDUFA13 ZNF598 UTP25 TMED9 SLX4 RPS15A ZNF568 TJP2 GALNT2 LAS1L ZNF624 SDAD1 TBL2 APOBEC3C FLNB MSH3 PLRG1 MGST1 EZR PSMC5 SMCHD1 SP3 PRRC2C WBP11 GTF2H4 SART1 PCF11 MYO1B SEPTIN2 UTP14C DDX23 KRT77 CD59 RCL1 NDUFA9 HUWE1 SAP30BP CYB5R1 CSDE1 NUFIP2 RPLP0 RIOX1 MAP1LC3B SYNCRIP PYCR2 ANXA11 ZNG1C DKK1 MT-CO2 KRT6B PNN SMU1 POLDIP3 DENND5B FUS RPS18 NDUFS8 SNRNP40 DNTTIP2 NOL7 BTBD16 NDUFB3 RBM39 MYADM SLC25A6 RPL34 ACTB YLPM1 NUMB GTPBP4 GSN RAB20 RPS6KA1 RPS3 RPL36 U2AF2 EHD1 ACTBL2 MCM5 PAGR1 DNTTIP1 IGSF1 RUFY2 MTX2 H3-7 NDUFS2 PFN1 MRTO4 BUD31 FCF1 RRP12 PTGES NUP98 TM9SF2 MYBBP1A MCM4 PHF8 CLINT1 SND1 PRPF3 EIF3F GLG1 PHF6 TPM4 XRCC5 RAB14 DDX42 SNRNP200 ZCCHC8 ZC3H6 RAD21 NCBP1 FTO SNRPD1 GAPDH NCKAP1 RPS23 BANF1 TMED10 PPIG TRRAP SIRT7 ACTN4 RFC3 NCLN PHF5A CDC5L PPP2R1A D2HGDH CLK3 HM13 PHLDB2 DSG2 EMD GAR1 UTP3 LGALS1 ALDOC MICU1 PRPF38B RPS15 CBX4 XRN2 CELSR1 TFAM YTHDC1 HNRNPLL TRIM28 NOP53 LUC7L3 EIF6 PDCD6 HNRNPUL1 ADNP SRP14 HSP90AB1 KPNB1 PSMD12 TPI1 KRT18 PPIH HBE1 SFXN3 SNU13 CAPZA1 H2BC21 SNRPD3 IMP4 SF3A1 ATXN2L FAM120B MED1 VANGL2 LRWD1 NHSL3 BUB3 FIZ1 GTF2H3 CAP1 EMSY CUL4B RACK1 SRSF11 CSTF1 COX7C S100A13 CPSF1 NOP14 HSPA9 LDLR MEAF6 CORO1C EVPL CLASP1 UTP14A CPSF2 TPX2 NGDN LARP4 MPHOSPH10 CAV1 UQCRC1 LEMD3 ZC3H14 RBM4B HNRNPL PIBF1 PFKP RPL26L1 MCU U2AF1 RASA1 ELAVL1 ZC3H11A ELL3 RCC1 SEC62 KIF26A EEF1B2 GAS2L2 MT-CO1 CAD MTHFD1L CAPZB GNB2 NOP58 PRPF40A RPS16 PCDH1 RBM14 NUP160 ADRM1 DAD1 SLC38A2 LEPROT SMC1A SLC25A18 MTX1 TUBB4B TMEM214 FASN XPO1 VOPP1 CSNK1D ARF4 RANGAP1 ASPM FIP1L1 FARSA TJP1 HELLS SUGT1 RBM27 CCNL1 KHSRP HMGB2 BOD1L1 ADGRE5 RPS17 CCT3 PRRC2A BCAS2 ARGLU1 CWC15 NME2 EBP CYFIP1 GTF2I PELP1 ZNF226 SEC11A EIF2S2 KCNH5 NDUFA10 PSMD3 MCM2 TRIM4 ZMYM6 TCP1 TUBB SFPQ RPL13 CLDN4 NVL WDR77 TSPO RPS20 EPB41L4B SYNE3 ESF1 APP SF3B6 JUP SLC25A1 NUP155 RPL30 CHAMP1 SLC10A1 RFC2 PELO DDX47 H1-0 ARID1B RPL36AL DDX27 NUP35 IMMT DECR2 AKR1B10 NBPF3 WDR75 RPL23A FUBP3 ZNF316 MBOAT7 ST3GAL1 TRA2A ACTA1 NDUFS3 CEBPZ NIFK C1orf174 BCAP31 SSR4 ZNF407 JPH1 AP2A1 TUBA1B MDK RAB8A GTF2H1 PGAM5 EWSR1 RPS3A CPSF6 TDP2 SEPTIN7 MGST3 RBM12B SMC3 LTBP1 RBM25 EEF1A2 RSL1D1 EMG1 PKD1L3 CIMAP1A NQO1 B2M ZNF148 AP2A2 RFC1 MTA2 CHCHD6 UPF3B RUVBL1 COXFA4 HNRNPA2B1 RSRC2 ILF2 NIPBL ZSCAN2 MTCH1 PAM16 SRSF9 PTBP3 CHTOP RAD50 RAB1A RPS4X ZNF579 CRIP1 RCC2 C1orf35 RNMT PRPF4 APOB RRP15 VAMP8 CCDC158 PLEC TARS1 LRTM3 TMEM43 MKI67 HLA-C MDN1 RPL3 PSMC2 RPL39 RBBP6 OR4K13 HMGA1 WDR33 AKR1B1 SF3B4 PPL H2AC21 TRMT112 STRAP BUD23 HSPD1 AKR1C1 AP2S1 SCRIB RPL22 COX5A POGZ FBXL12 PCBP1 TRIM35 G3BP2 SUPT16H RAB35 RPS27A RPS12 ESRRA S100A16 GTPBP6 LIMA1 ENO1 EHD3 PUF60 NHERF2 PRPF19 APOBEC3B MORF4L1 KCTD3 YY1 DSTN HOMER3 RPL17 YBX3 ABT1 PCBP3 EFTUD2 IK CCDC86 NOP9 SULT2B1 CCDC33 THRAP3 NOP56 HNRNPC NKRF MAN2C1 OXA1L ACSL3 MYO6 THOC6 TEX10 PSMC1 LGALS3BP C2orf72 SLC25A13 CSNK2B MBNL1 PKP3 PPP1CA NDUFS5 HNRNPR SLC39A7 TFAP2C MCM7 RRS1 RPS19BP1 DSP RRP9 FXR1 HNRNPH1 NUDCD3 DDX41 WDR74 ABCC10 FHL2 NXF1 KRT5 TMCO1 SGPL1 LENG1 MLEC CHD2 ANKFY1 SRSF12 ALDH3A2 PABPC1 CDK9 RPL13A PNLIPRP2 FRMD6 CCDC148 RIF1 GDF15 SLC1A5 ARMCX3 RPS2 NUP62 MAP4 DDX39A MYL12B SRRM2 HDAC2 EIF4A3 S100P ACAD9 TP53 EIF4G1 CLIP2 CNBP UTP20 SAP18 RPS24 RAVER1 FLII LIMCH1 SLC25A24 ZMYND8 RPL5 ATAD3B ZNF22 ZNF146 NDFIP1 FTSJ3 TBL3 RNPS1 POLR2B THBS1 RPS8 RNF20 NUP153 SSRP1 CREBBP PDZD7 NSUN2 TAGLN2 MAL2 BMS1 ADGRG1 EIF5A2 RHOA TUBAL3 MCM3 KCTD19 KL NDUFB10 AP1G2 SF3A3 HSPH1 PGK1 CBX5 RBM8A ATP5MG USP22 OCIAD2 PRKDC CCDC9 THOC5 RPLP1 KTN1 SULF2 DDX5 WIF1 ARMCX5 KIAA1671 AP2M1 ATP5F1B RBBP7 ATAD3A RAD54L2 CACNG2 YWHAZ PES1 LUC7L2 MECP2 SLC12A2 LMNB2 FXR2 CTR9 OLFML3 CCT4 SPTBN1 ERCC3 CWC22 CCDC154 PRPF6 SRSF5 SMARCA4 EEF2 C8orf58

Column: 13046_2026_3792_MOESM1_ESM.xlsx-Table_S6-Unnamed_19
Genes (5): RXRA ETV6 YY1 GATAD2A MAX
